Paper: PMC6646375
Source: Rummagene, which extracts columns of genes from supplementary tables. Genes are given as human symbols even where the study used another organism, and not in the table's order.

Column: 41598_2019_46664_MOESM2_ESM.xlsx-Sheet1-Gene
Caption: pro-fibrotic and anti-fibrotic genes were differentially-expressed in HCV G3 compared to G1 (Supplemental Table **2**)  Supplementary Table S2
Genes (38): ADK AHR BRD4 CCR1 CCR2 CCR6 CD74 COL1A1 COL1A2 COL3A1 DDIT3 ENTPD1 F11 F2R FCGR2B GOLM1 GSTP1 HMOX1 HTR2B IFNAR2 IMPDH1 LGALS3 LHX2 NCF1 PDGFRB PEMT PILRA PLAU PLAUR PRF1 PROC RASSF2 RORC SPARC SPP1 TIMP1 TIMP2 TLR4
